Paper: PMC9483895 (part 8 of 8)
Source: Rummagene, which extracts columns of genes from supplementary tables. Genes are given as human symbols even where the study used another organism, and not in the table's order.

Column: 438_2022_1954_MOESM6_ESM.xlsx-935_LTR5_Hs-Term_23
Caption: Supplementary Table S2 (XLSX 23675 KB)
Genes (258): AAR2 AATF ABL1 ACTA1 ACTB ACTG1 ADH1A AGO1 AGO2 AKT1 ALB ALG1 APC APP AQP9 AR ARF1 ARF6 ARRB1 ARRB2 ATG12 ATM ATN1 ATP6V1B1 ATXN1 BCL2 BMS1 BRCA1 BTK CALM1 CALM3 CAMK2A CASP3 CASP8 CAV1 CBL CCDC85B CCT2 CCT3 CCT4 CCT8 CDC42 CDH1 CDK1 CDK2 CDK4 CDK5 CEP41 CHD3 CHUK CLPB CLTC COPS5 COPS6 CREB1 CREBBP CRK CSNK1E CSNK2A1 CSNK2A2 CTNNB1 DLG4 DNM1 DYNLL1 EEF1A1 EEF1G EGFR EIF1B ENG EP300 EPB41 ERBB2 ESR1 ESR2 EWSR1 FLNA FOS FYN GABARAP GABARAPL1 GABARAPL2 GNAI2 GNAI3 GRB2 GRIN1 GRIN2B GSK3B GSTK1 H2AX H3C1 HDAC1 HDAC2 HDAC3 HDAC4 HGS HNRNPA1 HNRNPK HSP90AA1 HSP90AB1 HSPA1A HSPA5 HSPA8 HSPD1 HTT IGF1R IKBKB IKBKE IKBKG IL7R INSR IRS1 ITGB1 JAK1 JAK2 JUN KAT5 LCK LSM1 LYN MAP1LC3A MAP1LC3B MAP3K1 MAP3K14 MAP3K3 MAP3K7 MAPK1 MAPK10 MAPK13 MAPK14 MAPK3 MAPK8 MAPK9 MCC MCM2 MDFI MDM2 MED19 MEPCE MTOR MYC NCK1 NCOR1 NEDD4 NFKB1 NFKB2 NFKBIA NPM1 NR3C1 PAK1 PARP1 PCNA PDGFRB PFDN1 PHLDA3 PIK3CA PIK3R1 PIN1 PLCG1 PLCG2 PLK1 POLR2A PPP1CA PPP2CA PPP2R1A PRKAB1 PRKACA PRKACB PRKCA PRKCB PRKCD PRKCE PRKCZ PRKDC PRKG1 PTK2 PTP4A3 PTPN11 PTPN6 PWP2 RAC1 RAF1 RB1 RELA RFC1 RHOA RIF1 RNPS1 RO60 RPA2 RPL27A RPL3 RPL5 RPL7A RPLP0 RPS27A RPS3 RPS6KA3 RTN1 RUVBL1 RUVBL2 SDHA SETDB1 SFN SGK1 SHC1 SIN3A SKP1 SLC2A4 SMAD1 SMAD2 SMAD3 SMAD4 SMAD9 SMARCA4 SMURF1 SMURF2 SNCA SP1 SQSTM1 SRC SRRM2 STAT1 STAT3 SUMO1 SUMO2 SYK TAF1 TAF2 TAF9 TBP TCP1 TGFBR1 TNFRSF1A TNFRSF1B TNIK TOP1 TP53 TRAF2 TRAF6 TRIM21 TUBB UBA1 UBB UBC UBE2I UBQLN4 USP7 VCL VHL VIM XPO1 XRCC6 YWHAB YWHAE YWHAG YWHAH YWHAQ YWHAZ

Column: 438_2022_1954_MOESM6_ESM.xlsx-126_OS-Genes_2
Caption: Supplementary Table S2 (XLSX 23675 KB)
Genes (17): AARS2 ALG10B BARD1 DNAJB6 MAP3K1 NRG1 PEX2 PHKB RAF1 SDHC SGCD SGCG SHANK2 SPTB THBS2 TNFRSF13B TYRP1

Column: 438_2022_1954_MOESM6_ESM.xlsx-126_OS-Genes_6
Caption: Supplementary Table S2 (XLSX 23675 KB)
Genes (26): ADCYAP1 CCDC88A CNR1 CSF3R DRD5 EFNA5 FAM20A FGF10 FGF13 GAD2 HPGD HTR2C ITM2C LPAR1 LPCAT1 NR2F2 NRG1 NTF3 PDE4D PPARGC1A PTPRD RBFOX1 RRM2 SEMA5A SFMBT2 TNFRSF13B

Column: 438_2022_1954_MOESM6_ESM.xlsx-126_OS-Genes_11
Caption: Supplementary Table S2 (XLSX 23675 KB)
Genes (86): AARS2 ABI1 ACO1 ADCYAP1 ADM AIP ALX1 ATL2 AUTS2 BARD1 BPNT2 C1GALT1 CDH2 CHMP6 CNR1 COL5A1 CSF3R DNAJB6 DRD5 EEA1 EFNA5 F9 FAM20A FANCM FGF10 FGF13 FGF9 FUBP1 GAD2 GALC GGT1 HEY2 HGSNAT HPGD HS6ST1 HTR2C IRX1 ITGAV ITM2C JAK1 KANSL1 KIF26B KLF7 LHX8 LPAR1 LPCAT1 MAP3K1 MEOX2 MIS18BP1 MUSK NR2F1 NRG1 NTF3 OLIG3 OXA1L PDE4D PEX2 PHKB PIK3C3 PLOD2 PPARGC1A PPTC7 PTPRD RAF1 RBFOX1 RPL24 RRM2 SDHC SEMA5A SETD2 SFMBT2 SGCD SHANK2 SLC3A2 SPTB SPTLC2 TBL1XR1 THBS2 TNFRSF13B TYRP1 UGCG UQCRFS1 USP18 WDR1 WRN ZIC3

Column: 438_2022_1954_MOESM6_ESM.xlsx-126_OS-Term_22
Caption: Supplementary Table S2 (XLSX 23675 KB)
Genes (90): AHR AR ATF2 BACH1 BCL11A BCL11B BCL3 BCLAF1 BRCA1 BRF2 CBX3 CDKN2AIP CEBPA CEBPB CTNNB1 E2F1 E2F4 ELF1 ELK1 EP300 ESR1 ESR2 ESRRA ETS2 FOXM1 FOXP3 GATA1 GLI1 GTF2B HCFC1 HDAC2 HIF1A HNF4A HTT ILF2 ILF3 IRF4 JUN KDM5B MAX MYC NANOG NCOA1 NCOR1 NFE2 NFKB1 NOD2 NOTCH1 NR1I2 NR3C1 NR4A1 NRF1 PAX3 PML POLR2A POU5F1 PPARG RAD21 RARA RNF2 RXRA SETDB1 SIN3A SMAD1 SMAD2 SMAD3 SMAD4 SMARCA4 SMARCC2 SOX2 SP1 SPI1 STAT1 STAT2 STAT3 STAT4 STAT5A STAT5B STAT6 TAF1 TBP TCF12 TCF3 TP53 TP63 UPF1 USF2 WRNIP1 YAP1 YY1

Column: 438_2022_1954_MOESM6_ESM.xlsx-126_OS-Term_23
Caption: Supplementary Table S2 (XLSX 23675 KB)
Genes (213): ABL1 ACTA1 ACTB ACTG1 AGO1 AGO2 AKT1 APC APP AR ARF6 ARRB1 ARRB2 ATG12 ATM ATN1 ATXN1 BCL2 BRCA1 BTK CALM1 CALM3 CAMK2A CASP3 CASP8 CBL CCT2 CCT3 CCT4 CCT8 CDC42 CDH1 CDK1 CDK2 CDK5 CEP41 CHD3 CHUK CLPB CLTC COPS5 CREBBP CRK CSNK1E CSNK2A1 CSNK2A2 CTNNB1 DLG4 DNM1 DYNLL1 EEF1A1 EGFR ENG EP300 EPB41 ERBB2 ESR1 ESR2 EWSR1 FLNA FYN GABARAP GABARAPL1 GABARAPL2 GNAI2 GNAI3 GRB2 GRIN1 GRIN2B GSK3B GSTK1 H2AX H3C1 HDAC1 HDAC2 HDAC3 HDAC4 HNRNPA1 HNRNPK HSP90AA1 HSP90AB1 HSPA1A HSPA5 HSPA8 HSPD1 HTT IGF1R IKBKB IKBKE IKBKG IL7R INSR IRS1 ITGB1 JAK1 JAK2 JUN KAT5 LCK LYN MAP3K1 MAP3K14 MAP3K3 MAP3K7 MAPK1 MAPK14 MAPK3 MAPK8 MCC MDM2 MED19 MEPCE MTOR MYC NCK1 NCOR1 NFKB1 NFKB2 NFKBIA NPM1 NR3C1 PAK1 PARP1 PCNA PDGFRB PFDN1 PHLDA3 PIK3CA PIK3R1 PIN1 PLCG1 PLCG2 PLK1 POLR2A PPP1CA PPP2CA PPP2R1A PRKAB1 PRKACA PRKACB PRKCA PRKCB PRKCD PRKCE PRKCZ PRKDC PRKG1 PTK2 PTP4A3 PTPN11 PTPN6 RAC1 RAF1 RB1 RELA RFC1 RO60 RPA2 RPL3 RPL7A RPLP0 RPS27A RPS3 RPS6KA3 RTN1 RUVBL1 RUVBL2 SDHA SETDB1 SFN SGK1 SHC1 SIN3A SKP1 SLC2A4 SMAD2 SMAD9 SMARCA4 SNCA SP1 SQSTM1 SRC SRRM2 STAT1 STAT3 SUMO1 SUMO2 SYK TAF9 TBP TCP1 TGFBR1 TNFRSF1A TOP1 TP53 TRAF2 TRAF6 TRIM21 TUBB UBA1 UBB UBC UBE2I VCL VHL VIM XRCC6 YWHAB YWHAE YWHAG YWHAH YWHAQ YWHAZ

Column: 438_2022_1954_MOESM6_ESM.xlsx-809_nonOS-809_non-OS_genes_linked_with_LTR5_Hs_loci
Caption: Supplementary Table S2 (XLSX 23675 KB)
Genes (798): ABCB8 ABCC12 ABCC2 ABCC4 ABHD4 ACP6 ACTL7B ACTN4 ADAM18 ADAM2 ADAMTS16 ADAMTS2 ADAMTS3 ADARB2 ADCK1 ADGRA3 ADGRG7 ADGRL2 ADGRL3 ADGRL4 ADIPOQ ADRA2C AGL AGXT2 AICDA AIRE AK2 AK4 AKAIN1 AKR1A1 ALDH1A1 ALDH3B2 ALDH8A1 ALG1L2 ALKBH1 ALOX12B ALOX15B ALPG ALPI AMELY AMPD3 AMY1C ANKDD1B ANKRD26 ANKRD30A ANKRD7 ANKS4B ANO2 ANXA1 AOPEP AP1S1 APBB1IP APELA APOF APPL2 AQP4 AQP7B ARL11 ARL4C ARL4D ASCL4 ASRGL1 ATG3 ATG4A ATG9B ATP12A ATP23 ATXN7L3B AZIN2 BCR BFAR BHLHE40 BICD1 BOC BPY2 BPY2B BPY2C BRD3 BRINP3 BTG3 C10orf95 C21orf91 C2CD4C C3orf18 CAAP1 CAB39 CACNA2D2 CACNA2D3 CAMK1G CAPN13 CARD18 CASP10 CCDC102B CCDC180 CCL4 CCZ1B CD109 CD320 CD48 CDC5L CDH18 CDH19 CDH26 CDH4 CDH6 CDKL4 CDRT15L2 CDY1 CDY1B CEACAM20 CENPC CENPS CEP126 CEP63 CERT1 CFAP126 CFLAR CHCHD4 CHD1L CHD6 CHODL CHRM1 CHRNA6 CHST12 CHST9 CHURC1 CIDEC CILP CIMAP3 CLEC4D CLEC6A CNGA3 CNIH4 CNTLN CNTN3 CNTNAP4 COL12A1 COL14A1 COL22A1 COL4A6 CPAP CPHXL CPO CR1 CR1L CRLF2 CRLF3 CRNN CRP CRPPA CRYAA CRYGA CSMD3 CST1 CST2 CST4 CST5 CSTF3 CT45A3 CT55 CTH CTSO CTSV CYP1B1 CYP2E1 CYP4B1 DAB2IP DAGLA DAZ2 DCAF12L1 DCBLD2 DCPH1 DDX3Y DEFB107A DEFB107B DEFB115 DEFB131A DEK DENND2A DENND4A DENR DEPTOR DET1 DGCR2 DGCR6 DHCR7 DIPK2A DLGAP1 DMRTC1B DNA2 DNAJC15 DNMBP DOCK2 DOK6 DR1 DSEL DUSP23 EEF2KMT EFCAB14 EFHD2 EIF2S3B EIF3B EIF3K ENOX1 ENSA ENTPD6 EPHA5 EPHA7 EPPK1 ERV3-1 EVPLL EYS F11R FA2H FAAH2 FABP2 FAM110B FAM135B FAM151A FAM170A FANCC FBXO22 FBXO8 FCN2 FGFBP2 FGL1 FN3K FNDC10 FNTB FOLR1 FOLR3 FOXA1 FOXD4L4 FOXD4L5 FOXD4L6 FOXI1 FOXK1 FRAT2 FRG2C FRK FRRS1 FSTL5 FXYD4 GABRE GALNT8 GBP1 GDF7 GDPD1 GGT5 GGTLC1 GGTLC2 GGTLC3 GJA10 GJA5 GLRX3 GML GNA13 GNG10 GOLPH3L GOSR1 GPHRA GPHRB GPR17 GRIA3 GRIA4 GRIK3 GRM4 GRM8 GSTA2 GSTA3 GSTA4 GSTT2B GYS2 H1-1 H2BC11 H2BC13 H3-5 H4C11 H4C12 HAO1 HCN1 HELZ HENMT1 HLA-DOB HLA-DQA1 HLA-DQA2 HLA-DQB2 HPCAL1 HS3ST5 HSBP1L1 HSFY2 HSPA13 HTR7 HUS1 HYAL4 HYCC1 HYOU1 IDH1 IFT172 IGLL1 IGLL5 IGSF23 IL36G IL37 ILRUN IPO8 IRAK1BP1 ITLN1 ITLN2 JAZF1 JRKL KAZN KCNA6 KCND2 KCNE4 KCNK3 KCNK9 KCNT2 KCNU1 KCTD7 KDM1B KDM5D KHDRBS3 KIF2B KIF9 KLF8 KLHL1 KLHL7 KLRB1 KLRG2 KRTAP5-11 KRTCAP3 KTI12 KY LANCL2 LCE5A LCLAT1 LDAH LDHB LDLRAP1 LGALS12 LGALS9B LGALS9C LHFPL3 LIMS3 LIMS4 LIPH LIPI LIX1L LOC102724197 LOC102724594 LRIG3 LRRC23 LRRC37A LRRC37A3 LRRC4C LRRIQ3 LRRTM3 LUC7L2 LUZP2 LY6D LYPLA1 MAGEA10 MAGOHB MALL MALRD1 MAN1A1 MAN1C1 MANEA MAP4K3 MATN1 MCTP2 MEI4 MERTK METTL4 MFAP5 MIF MINDY2 MKRN1 MLN MMACHC MMP24 MOBP MPHOSPH8 MROH7 MRPL18 MRPL20 MRPL35 MRPL36 MRPS11 MRPS30 MRS2 MS4A18 MS4A8 MSTO1 MTIF2 MTLN MTRR MX1 MYADM MYO3B MYO7B MYT1L NAALADL2 NAT2 NBPF11 NBPF12 NBPF15 NBPF20 NBPF26 NBPF6 NBPF9 NCBP2 NCOA7 NCR1 NDST3 NDUFA7 NDUFAB1 NDUFV1 NECAB1 NEGR1 NHS NIT2 NLGN4Y NLRP12 NLRP2 NMUR1 NNT NOCT NOL6 NPAS2 NPFFR2 NPY NQO2 NRBP2 NSMAF NSUN4 NUDT4 NVL OLFM4 OLFML3 OR11H1 OR11H12 OR11H4 OR4A15 OR4C15 OR4F15 OR4F3 OR4K17 OR4L1 OR5AS1 OR6C3 OR6C75 OR8I2 OSBPL11 OTOP1 OVGP1 PABPC3 PABPC5 PAIP1 PARP16 PARP4 PCDH11Y PCM1 PDCL3 PDE10A PDE4B PDE4DIP PDE5A PEMT PFKP PHF3 PHKA1 PHKA2 PID1 PIWIL3 PKIA PLA2G10 PLA2G4A PLAAT4 PLPP1 PLPP7 PLSCR1 PLSCR2 PLXDC2 PLXNA1 PLXNA2 PNISR PNLDC1 POMGNT2 POT1 POTED PPEF1 PPIAL4E PPIAL4F PPIAL4G PPIAL4H PPP1R15A PPP1R2B PPP1R3A PPP2R2D PRDX1 PRDX4 PRKAB2 PRKCQ PRLR PRODH PROM1 PRR16 PRSS3 PRSS38 PSD3 PSMA8 PSMD12 PTAR1 PTCHD1 PTGER3 PTPRN2 PTPRT PTPRU PUF60 PYGB RAB15 RAB3B RAB3C RAB6C RAG2 RASGEF1A RBM11 RBM8A RBMY1B RBMY1J RCBTB1 REEP1 REEP3 REPS2 RILPL1 RIMBP3 RIMS3 RMND1 RMP64 RNF112 RNF24 RNGTT RPL8 RPS14 RPS25 RPS4Y2 RPSA RPUSD3 RRAGB RRP12 RTL8C RUFY1 SARDH SCAND3 SCG2 SCGB1A1 SCGB1D1 SCGB1D4 SCGB2A1 SDK1 SEC22B SEC61G SELENOK SEMA4A SEMA6A SERPINB6 SERPINB9 SGIP1 SGK1 SH3GL2 SHOX SIPA1L3 SLAIN2 SLAMF1 SLC16A7 SLC24A1 SLC25A16 SLC25A29 SLC25A44 SLC25A47 SLC25A52 SLC35A5 SLC35F6 SLC38A9 SLC39A10 SLC44A5 SLC47A1 SLC4A8 SLC60A2 SLC6A6 SLC7A11 SLC7A4 SLCO4C1 SLITRK2 SLTM SMIM30 SMOX SMYD3 SNRNP35 SNRPC SNX9 SOCS4 SOX21 SP5 SPATA31A1 SPATA31A6 SPHKAP SPIDR SPMAP2 SPOCK1 SPP2 SPSB2 SSBP1 SSTR1 SSU72 ST3GAL6 ST6GAL1 ST6GALNAC3 ST8SIA4 STAP1 STK31 STOM STXBP6 SULT6B1 SUN3 SUSD2 SVIP SYCE1 SYT6 SYT7 TAF11L14 TAF4B TAS2R3 TBC1D23 TBC1D32 TBC1D3B TBCD TBL1Y TCP11L1 TEC TECRL TEKT4 TENM1 TEX13C TEX44 TFG TFRC TGIF2LX TGIF2LY THAP1 THOC2 TIMELESS TIMM50 TLR3 TMCC1 TMED5 TMEM106A TMEM114 TMEM134 TMEM14A TMEM40 TMEM51 TMEM64 TMEM87B TMPRSS11B TMPRSS15 TMTC1 TMX4 TNFAIP3 TNK2 TOM1L1 TOMM70 TOX TP63 TPRA1 TPRG1 TPST1 TPTE2 TRAM1L1 TRAPPC12 TRAPPC8 TREH TRH TRHDE TRIM27 TRIM38 TRIM52 TRIM60 TRIM61 TRPC6 TRPC7 TSPY1 TSPY2 TTC5 TUBA3C TULP2 TYW1 U2AF1 UBA6 UBE2E1 UBE2E2 UBE2Q2 UGT2B10 UGT2B15 UNC93B1 UQCRH USP9Y UTY VAV2 VOPP1 VSIG10 VSTM2A VWA3B VWC2L WASL WDHD1 WDR27 WDR5 WDR59 WNT9A WSCD2 XPC YIPF4 YPEL2 YY1AP1 ZC3H15 ZDHHC14 ZFP14 ZFP28 ZFP3 ZFP30 ZFP62 ZNF100 ZNF136 ZNF184 ZNF233 ZNF235 ZNF30 ZNF322 ZNF33B ZNF354A ZNF354B ZNF383 ZNF419 ZNF420 ZNF429 ZNF432 ZNF44 ZNF449 ZNF470 ZNF486 ZNF492 ZNF517 ZNF518B ZNF528 ZNF534 ZNF540 ZNF552 ZNF565 ZNF568 ZNF571 ZNF573 ZNF578 ZNF585A ZNF586 ZNF599 ZNF611 ZNF614 ZNF615 ZNF624 ZNF649 ZNF658 ZNF675 ZNF681 ZNF684 ZNF695 ZNF696 ZNF701 ZNF703 ZNF718 ZNF722 ZNF728 ZNF729 ZNF730 ZNF732 ZNF737 ZNF75D ZNF793 ZNF808 ZNF83 ZNF875 ZNF90 ZNF92 ZNF98 ZP2 ZXDB

Column: 438_2022_1954_MOESM6_ESM.xlsx-809_nonOS-Genes_2
Caption: Supplementary Table S2 (XLSX 23675 KB)
Genes (26): ALOX12B BCR CASP10 CIDEC CILP CNGA3 CPAP CR1 FA2H FANCC GJA5 IDH1 IFT172 LDLRAP1 MFAP5 NHS NQO2 PPP1R3A PRODH PTCHD1 REEP1 RMND1 TBC1D23 TLR3 TP63 XPC

Column: 438_2022_1954_MOESM6_ESM.xlsx-809_nonOS-Genes_6
Caption: Supplementary Table S2 (XLSX 23675 KB)
Genes (60): ADAMTS16 ADAMTS3 ADGRL3 ADGRL4 APBB1IP AQP4 CDH19 CHST9 CNTNAP4 COL12A1 COL22A1 CST5 DLGAP1 FGFBP2 FOXI1 FSTL5 GGTLC3 GJA5 GPR17 GRIA4 GRM8 HLA-DQA1 ITLN1 KCNK3 KCNT2 KHDRBS3 KLRB1 LDHB LRRC4C MAN1A1 MCTP2 MOBP MS4A8 NECAB1 NEGR1 NPFFR2 NPY PDE4B PEMT PID1 PLA2G10 PLXDC2 PRDX4 PRLR PRODH PTGER3 PTPRT RAB3B SCGB1A1 SPHKAP SPOCK1 ST6GALNAC3 STXBP6 SYT6 TMEM40 TOX TRHDE TRPC6 TRPC7 VWC2L

Column: 438_2022_1954_MOESM6_ESM.xlsx-809_nonOS-Genes_11
Caption: Supplementary Table S2 (XLSX 23675 KB)
Genes (246): ABCC12 ABCC2 ABCC4 ACTL7B ADAM2 ADAMTS2 ADARB2 ADIPOQ AIRE ALDH8A1 ALOX12B ALPI AMELY AMPD3 AMY1C ANKS4B ANO2 AP1S1 APBB1IP APOF AQP4 ARL11 ARL4C ASRGL1 ATP12A ATXN7L3B BCR BHLHE40 BRD3 CAB39 CACNA2D2 CACNA2D3 CARD18 CCDC102B CD48 CDH18 CDH19 CDH26 CDH4 CDH6 CEP63 CHD6 CHODL CHRNA6 CHURC1 CILP CIMAP3 CLEC6A CNGA3 CNTN3 COL12A1 COL4A6 CPAP CR1 CR1L CRLF2 CRLF3 CRP CRPPA CRYAA CSMD3 CST1 CTH DAGLA DCBLD2 DDX3Y DENND2A DHCR7 DLGAP1 DNA2 DOK6 DUSP23 ENSA ENTPD6 EPHA5 EPHA7 EPPK1 ERV3-1 EYS FA2H FAAH2 FANCC FOLR1 FOXA1 FOXI1 FOXK1 FRK GJA5 GML GNA13 GPR17 GRM4 GSTA2 H1-1 HCN1 HELZ HLA-DOB HLA-DQA1 HLA-DQA2 HSFY2 HTR7 HYAL4 HYCC1 IDH1 IFT172 IGLL1 IGLL5 JAZF1 KCNE4 KCNK9 KCTD7 KHDRBS3 KLHL7 KY LCE5A LCLAT1 LDLRAP1 LHFPL3 LIPH LIPI LOC102724197 LY6D MAN1C1 MANEA MATN1 MERTK MFAP5 MLN MOBP MRPL36 MSTO1 MTRR MX1 MYO3B NAALADL2 NAT2 NBPF15 NBPF9 NDST3 NDUFAB1 NDUFV1 NHS NLGN4Y NLRP12 NLRP2 NNT NPAS2 NPY NSMAF OSBPL11 OTOP1 OVGP1 PABPC5 PCM1 PDE10A PDE4B PDE5A PLA2G10 PLA2G4A PLAAT4 PLXDC2 PLXNA2 PPEF1 PPP1R3A PRDX4 PRLR PRODH PROM1 PRR16 PTGER3 PTPRN2 PTPRU PUF60 RAG2 RASGEF1A RBM8A RCBTB1 RIMBP3 RMND1 RNF112 RNGTT RPL8 RPS14 RRAGB SARDH SCGB1D1 SDK1 SHOX SLAMF1 SLC25A16 SLC25A44 SLC4A8 SLC6A6 SLC7A11 SLTM SMYD3 SNRPC SOX21 SPHKAP SPOCK1 SPSB2 SSBP1 STOM SYCE1 TBC1D23 TBCD TBL1Y TENM1 TFG TFRC THAP1 THOC2 TIMELESS TIMM50 TLR3 TMCC1 TMEM14A TMEM51 TMEM64 TMPRSS15 TMTC1 TNFAIP3 TOX TP63 TPRG1 TREH TRH TRIM27 TUBA3C U2AF1 UBE2E1 VAV2 WASL WDHD1 WDR5 WSCD2 YIPF4 ZFP28 ZFP62 ZNF33B ZNF354A ZNF354B ZNF419 ZNF44 ZNF729 ZP2

Column: 438_2022_1954_MOESM6_ESM.xlsx-809_nonOS-Term_24
Caption: Supplementary Table S2 (XLSX 23675 KB)
Genes (117): AHR AIRE AR ATF2 BMI1 BRCA1 BRF2 CBX3 CCND1 CCNE1 CDKN1B CEBPB CLOCK CNOT3 CREB1 CTCF CTNNB1 E2F1 E2F4 E2F6 EED EP300 ESR1 ESR2 ESRRB ETS1 EZH2 FOS FOXP3 GFI1B HCFC1 HDAC2 HDAC8 HIF1A HNF1A HSF1 HTT ILF2 ILF3 IRF3 IRF8 JUN JUNB JUND KAT2A KDM6A LMO2 LMO4 MAX MBD4 MEF2A MTF2 MYB MYBL2 MYC NANOG NFE2 NFE2L2 NFIC NFKB1 NFYB NOD2 NOTCH1 NR2C2 NR3C1 NR4A1 PCGF2 PHF8 PML POLE POLR2A POU5F1 PPARG RAD21 RARA RFX5 RNF2 RUNX1 RXRA SETDB1 SIN3A SIN3B SIRT3 SMAD1 SMAD2 SMAD3 SMAD4 SMARCB1 SMARCC2 SMC3 SP1 STAT1 STAT2 STAT3 STAT5A STAT5B STAT6 SUZ12 TAF1 TAF7 TAL1 TBP TCF12 TCF3 TCOF1 TFAP2A TP53 TP63 TRIM28 UBTF UPF1 USF1 VDR WT1 XRCC4 YAP1 YY1

Column: 438_2022_1954_MOESM6_ESM.xlsx-809_nonOS-Term_25
Caption: Supplementary Table S2 (XLSX 23675 KB)
Genes (241): AAR2 AATF ABL1 ACTA1 ACTB ACTG1 ADH1A AGO1 AGO2 AKT1 ALB ALG1 APC APP AQP9 AR ARF1 ARF6 ARRB1 ARRB2 ATG12 ATM ATN1 ATP6V1B1 ATXN1 BCL2 BMS1 BRCA1 BTK CALM1 CALM3 CAMK2A CASP3 CASP8 CAV1 CBL CCDC85B CCT2 CCT3 CCT8 CDC42 CDH1 CDK1 CDK2 CDK4 CDK5 CEP41 CHD3 CHUK CLPB CLTC COPS5 COPS6 CREB1 CREBBP CRK CSNK1E CSNK2A1 CSNK2A2 CTNNB1 DLG4 DNM1 DYNLL1 EEF1A1 EEF1G EGFR EIF1B EP300 EPB41 ERBB2 ESR1 ESR2 EWSR1 FLNA FOS FYN GABARAP GABARAPL1 GABARAPL2 GNAI2 GNAI3 GRB2 GRIN1 GRIN2B GSK3B GSTK1 H2AX H3C1 HDAC1 HDAC2 HDAC3 HDAC4 HGS HNRNPA1 HNRNPK HSP90AA1 HSP90AB1 HSPA1A HSPA5 HSPA8 HTT IGF1R IKBKB IKBKE IKBKG IL7R INSR IRS1 ITGB1 JAK1 JAK2 JUN KAT5 LCK LSM1 LYN MAP1LC3A MAP1LC3B MAP3K1 MAP3K14 MAP3K3 MAP3K7 MAPK1 MAPK10 MAPK13 MAPK14 MAPK3 MAPK8 MAPK9 MCC MCM2 MDFI MDM2 MEPCE MTOR MYC NCK1 NCOR1 NEDD4 NFKB1 NFKB2 NFKBIA NPM1 NR3C1 PAK1 PARP1 PCNA PDGFRB PIK3CA PIK3R1 PIN1 PLCG1 PLCG2 PLK1 POLR2A PPP1CA PPP2CA PPP2R1A PRKAB1 PRKACA PRKACB PRKCA PRKCB PRKCD PRKCE PRKCZ PRKDC PRKG1 PTK2 PTP4A3 PTPN11 PTPN6 PWP2 RAC1 RAF1 RB1 RELA RHOA RIF1 RNPS1 RO60 RPA2 RPL27A RPL3 RPL5 RPL7A RPS27A RPS6KA3 RUVBL1 RUVBL2 SETDB1 SFN SGK1 SHC1 SKP1 SLC2A4 SMAD1 SMAD2 SMAD3 SMAD4 SMAD9 SMURF1 SMURF2 SNCA SQSTM1 SRC SRRM2 STAT1 STAT3 SUMO1 SUMO2 SYK TAF1 TAF2 TAF9 TBP TGFBR1 TNFRSF1A TNFRSF1B TNIK TP53 TRAF2 TRAF6 TRIM21 TUBB UBA1 UBC UBE2I UBQLN4 USP7 VCL VHL VIM XPO1 XRCC6 YWHAB YWHAE YWHAG YWHAH YWHAQ YWHAZ
